Gene lists read by software from the paper's tables and supplementary files (Rummagene). Names were converted to human gene symbols, whatever the organism studied; row order is not kept.

Genes (159): AGT, PAGR1, CYP27B1, CRY2, PCNA, FKBP4, PTGS2, SLC34A1, F7, OR51E2, FOXA1, GSTM3, ZFP36, PCK1, C1QTNF1, LHCGR, FAM107A, PARP1, HMGCS2, GALR1, MME, FLT3, ANXA1, ITGA2, CITED1, FOXH1, NR3C2, RETN, ZNF366, ESRRG, CLCN2, CITED2, ALDH1A2, ZNF703, ADTRP, CALR, ADCYAP1R1, CAV1, ATP1A2, ZFP36L2, TACR3, HOXA11, CALCOCO1, ADM, NRIP1, NR4A3, YAP1, FGF10, KANK2, PTCH1, CD24, CD38, AGTR1, PENK, REN, ARID5A, EGFR, GAL, SGK1, PER1, EZH2, CYP11A1, LHB, EGR1, AKR1D1, CACNA1H, NPAS4, OXTR, SLC6A1, PDE8B, BMP2, MMP14, AQP4, ZFP36L1, FBXO32, PMEPA1, CYP1B1, RXRG, EDN1, OPRK1, STARD3, EDNRB, RHOXF1, SERPINF1, STXBP1, DHRS9, TGFBR2, KLF9, GPX1, HMOX1, GJB2, SFRP1, NODAL, APOB, NR3C1, ABCB11, ENO2, PTGFR, CRYAB, KDM5B, CAT, BMP6, ESR2, CYP7B1, KRT19, BRCA1, ESR1, SOX10, RARA, EPO, SCGB2A1, SSTR1, AKR1C1, AQP1, SMYD3, TP63, CCND1, TACR1, CRHBP, MAP1B, AKR1C2, PPARA, TRERF1, SOCS2, SPP1, SLC6A4, MGARP, IGFBP2, LMO3, STAT5B, LEP, DKK3, TFPI, AREG, TNFRSF11B, KIF18A, WNT7A, SLC34A2, TGFB1, TXNIP, SSTR3, CYP46A1, MSTN, AKR1C3, COL1A1, TH, PDGFA, UCN, ATP1A3, AR, PGR, BMP5, CYP17A1, GATA3, SSTR2, CCNA2, DHRS2, NR1D1, GDF9
Column: DataSheet1.docx-1-Genes

Genes (668): XCL2, LAMB4, NLRP7, ZBTB16, TMPRSS4, COXFA4L3, GOLGA7B, CNTNAP3, PRSS21, DLGAP2, HLA-B, OLR1, ELMO1, KDR, HSD3B7, IL17C, ATP2C2, MMEL1, BCL2A1, DUOX2, TEKT4, IGDCC4, SELE, TMEM252, TBX22, S100A8, VSX1, MT-CO3, TRAPPC3L, CD79A, RPH3A, IL2RG, GLP1R, ATP12A, LIPG, APOLD1, CACNG4, HORMAD2, MT-CO1, IL36RN, HLA-F, SOSTDC1, LST1, MUC1, UTS2R, ADM2, ALX4, MEI1, C8orf88, ZBP1, DNAJB13, APOA1, CASP12, SLC29A4, ASIP, SLC26A7, SLC6A14, CDH2, HLA-DQA1, MT-CO2, PEAR1, GNRH2, SCN3A, GPC3, MT-CYB, EBF4, SIRPG, UGT3A2, PIP5K1B, ANGPT1, MAP7D2, CCR9, DRC1, JSRP1, WNT16, SLC19A3, PHEX, CNTNAP2, SEMA3D, CCL22, POU2AF1, B3GNT3, DHDH, BPIFB1, GALR1, SAMD5, CYP2S1, CITED4, DCSTAMP, PRR18, CRLF2, ESRRG, TRIM46, SYNGR3, TREM2, THSD7B, KCNIP1, FLRT1, AKR1B15, LRP1B, TRPV6, CD70, GPA33, CIB4, CSF2, GLT8D2, CYP4F22, TDRD6, SLC4A4, GPM6A, PROX1, CYSRT1, LRGUK, TRHR, NKD2, KHDRBS2, MUC21, HCST, BARX2, FRMPD3, C1QL2, ASPHD1, AQP4, BIRC7, CECR2, AKR1E2, KIF5C, HGD, TMEM176A, FOXA2, FABP4, PLXNA4, TMEM178B, CNFN, SH2D6, UPK2, TG, SULT2B1, FASLG, FAM89B, PDZK1IP1, KLK4, ZNF683, CFTR, ABCA8, TSPAN18, AQP9, ASXL3, TNN, SFTA2, IGFL2, CDKN2A, SFTPA2, SFN, EHF, PLEKHD1, MAGEL2, HLA-DOB, QRFPR, CST6, NR4A3, NWD1, MZB1, SLC26A4, ANGPTL1, CDH16, SLC28A3, PLCD4, MMP7, TRPM3, TGFBR3L, DOK2, BTNL8, PKHD1L1, RCAN1, KCTD16, AGR3, CNTN2, UBASH3A, ARHGAP24, DEFB1, HLA-DPB1, TNFRSF11B, VSTM2L, SORBS2, DERL3, PSMB9, SACK1A, CAPSL, LAG3, FNDC1, DIRAS2, FFAR4, CTNNA2, MROH2A, TPO, ENTREP2, STAB2, BEND6, FOSB, CA4, SPATA12, SCUBE1, FMN2, P2RX1, HHIPL2, FAM111B, OR5A1, IGFL4, XDH, IVL, ETNPPL, SYNE1, HK3, ALOX5AP, RAG1, MMP12, ATRNL1, WNT4, CYP26B1, MYBPH, COL11A2, NRSN1, SHANK2, NKG7, FOXJ1, ITPR1, IL32, TMEM92, ABCA12, CNTFR, CXCL10, TMC3, SPINK5, KCNAB1, GTSF1, C2CD4B, CD164L2, CAPN6, LIX1, INA, ETV7, NPY5R, DGKI, CHRM3, TCF7L1, PDE10A, ALDH3B2, TMEM61, ALOX5, GZMH, SCGN, EGR3, RGCC, PSTPIP1, GCGR, MT-ND4L, HHIP, ALOX15B, CHRDL1, KCTD8, SUSD5, TNFRSF13B, SMOC2, ABCC11, RNASE2, ATF3, CST4, NCF4, SPOCD1, MT-ATP8, IGFN1, FHL5, SFRP2, IFNG, MT-ND4, DACH2, TMEM40, SLC25A15, GBP5, CXXC4, FOXF2, GPR84, F3, RNF223, VSIG1, HLA-DQA2, VGLL1, SLITRK5, NCF1, PODNL1, MYO1G, PIWIL1, CORIN, SFRP1, NFE2L3, CHGB, VTCN1, ADGRV1, AOX1, EFHC2, HOXD9, LRP2, SLC6A3, LY6G6C, DPP10, ABTB3, CCL20, KLK1, PDE7B, MT1H, CXCL5, KCNK17, OR13A1, AR, NCOR2, SYT2, GLDC, STC1, KIT, ARSI, CD3D, NOX5, CCNA1, BMX, GOLGA8O, SLC5A5, CXCL9, AZU1, NOS1, LOX, AVPR1A, NEB, TNNI2, BEAN1, MT-ND3, TENM2, CST5, EPHB3, HLA-DQB2, SLC34A2, CD52, COMP, CHI3L1, PLEKHG4B, PENK, FLT1, MT-ATP6, NPTX1, JCHAIN, LOC102724971, P2RY6, MPPED2, EPHA5, BTNL9, SLC5A4, CPNE7, RNF183, MARCO, WSCD2, EMID1, GP5, COL25A1, SPAG4, SLC14A2, COLEC10, CRABP1, HLF, SNX20, TNFSF18, HSD17B6, PEG3, GABRB3, VGF, EREG, ADAM12, SCUBE3, DNAI2, STAC, PIM2, CST2, ATP10B, IRX6, CERS1, S100A1, MT1G, CCDC178, RXFP1, SPINK2, GABRG1, RELN, ARHGEF38, MMRN1, FAM178B, SACK1E, FCRLB, IGDCC3, OSCAR, WNT7A, ZNF385B, STMN2, SCN4B, LMOD1, NCR3, CACNA2D2, SLC7A4, SDR16C5, TIPE2, ARHGEF37, ST6GALNAC5, TAL1, APOBEC3A, C1QA, ZMAT4, DHRS9, ZNF536, GNA14, POLR2J3, NOL4, MSI1, MYH15, PRIMA1, FOXP3, KCNE3, HLA-DOA, S100A10, GDF10, LAIR2, RAB27B, LOC102723407, EDN3, CASP5, HLA-DRB1, UNC5D, GCK, CWH43, MRO, FAM167A, NMU, TNFRSF9, IL4I1, HLA-DRA, CPXM1, XCL1, FCRL5, C2, KCNJ13, ADCY5, CIMAP1C, PITX3, CRABP2, GYPE, SLC7A10, PLA2G2E, LAX1, GOLGA8Q, DCC, PIGR, FOXP2, RETN, PNOC, GPNMB, PYGM, SLC5A8, TNFRSF17, CTSE, PLP1, NEURL3, GRIN2C, PRKG1, NAT16, HLA-DPA1, SERTM1, CDON, HLA-G, MIOX, SRPX2, MT3, DEPDC1B, IL1RN, GDF15, CKM, SLC14A1, INSL3, HLA-DQB1, LIPI, CCL24, CSTA, PSG1, MUC16, SLC10A4, SPON1, ADAMTS14, MYOC, JAKMIP2, PRTN3, CNTN5, S100A6, KIF19, PLA2R1, NR4A1, OR4D10, DIO1, MYEOV, RYR3, KY, SH2D2A, KCNB1, COL1A1, SLC6A1, RP1, MMP9, AMBP, HNF1B, FOS, COL9A3, KCNK2, SLAMF7, CAPN8, SLC4A1, PTPN7, CD177, FCGR1A, CD36, S100B, GOLGA8R, DIRAS1, GNLY, PDK4, GOLGA8K, LHCGR, GZMA, PKNOX2, CCL13, CXCL17, TFF3, SERPINA1, SLC6A20, C2CD4A, ENPP3, DMBX1, HLA-A, GRIK4, AGTR1, CCL17, S100A2, GDF7, FCGBP, PDCD1LG2, FCRLA, RAC2, BCHE, PDLIM4, LMX1B, TNFRSF18, F2RL3, ERBB4, COL4A6, RENBP, FHL1, SLPI, LRRC70, SLC5A1, DNAAF1, MCEMP1, S100A4, RGS17, NME8, ERICH3, NGEF, SNCG, FN1, FBXW10, SLC26A3, SPX, KRT222, HLA-DMA, STXBP5L, AHNAK2, CEACAM6, NPPC, LRRN4, RGS8, LCN2, GPR158, CD2, FRMD5, DAW1, SLITRK2, USH1C, COL10A1, TFCP2L1, BDKRB2, WNT11, EDNRB, IRS1, EBI3, GJB6, CD74, SERPIND1, LTA, CD7, HLA-DRB5, TMEM215, TINCR, FGF11, SFTPB, EGR1, FGF12, PI16, COL11A1, ABCC8, MT-ND1, GOLGA8M, TMPRSS6, KCNN4, CFAP47, EGR2, LINGO2, STEAP1, PRRT4, SLC1A2, SAA1, EYA4, XKR4, FER1L6, MT-ND2, MT1F, STYK1, FCN1, GJA3, KRT19, CFB, ADIG, LRRN2, BATF, ADCY8, PRRG3, SIT1, LRRC15, GOLGA8T, B3GALT2, IRS4, TNNT1, SOWAHD, AKR1C2, CBLN4, CD1B, CTNNA3, TMPRSS11E, IP6K3, NKX3-2, SLC16A2, CEACAM1, FUT3, SYT1, TUBA4B, CATSPER1, SIGLEC12, RERGL, LTB, BMP8A, JPH3, OCA2, NPR3, CXCL11, ISG15, DPP6
Column: DataSheet1.docx-3-Genes

Genes (10): C2CD4A, F3, HORMAD2, PLP1, RNF223, CERS1, MMP9, SLITRK2, ARHGEF37, SLC5A1
Column: DataSheet1.docx-7-Gene

Paper: PMC12436100
